Paper: PMC12626602
Source: Rummagene, which extracts columns of genes from supplementary tables. Genes are given as human symbols even where the study used another organism, and not in the table's order.

Column: hyp-82-2125-s002.xlsx-Table_S5_Placenta-derived-GeneSymbol
Genes (600): AARS1, AASDHPPT, ABHD14A, ACBD6, ACP1, ACVRL1, ACYP2, ADH5, ADH6, ADI1, ADM, ADPRS, AGO1, AGO3, AHCYL1, AIDA, AIF1, AIF1L, AIFM1, AIP, AKR1A1, AKR1B1, AKR1C3, AKT1, AKT3, ALKAL2, ALKBH3, ANGPTL4, ANK2, ANXA1, ANXA11, ANXA2, ANXA4, AOC1, AP2A2, APEX1, APOBEC3G, APRT, ARB2A, ARF4, ARFIP1, ARHGAP25, ARHGDIB, ARHGEF1, ARHGEF25, ARL3, ARSK, ASB9, ATOX1, ATXN3, BAD, BCAR3, BDH2, BGN, BLVRA, BOLA1, BPNT1, BRICD5, C11orf68, CA3, CAB39, CACNB4, CACYBP, CALB2, CAMK2B, CAMK2D, CARS1, CBL, CBR3, CBX1, CCDC134, CCDC50, CCK, CCL23, CCNB1IP1, CCNH, CEBPA, CERT1, CGA, CHMP2A, CHMP2B, CILP, CIRBP, CKS1B, CLIC1, CLIC2, CLIC4, CLIC5, CLSTN1, CMPK1, CNN1, CNRIP1, COL28A1, COL6A3, COMMD7, COMMD9, CPNE1, CPXM1, CPZ, CRABP2, CRH, CRIM1, CRIP2, CRK, CRYBB1, CSF2, CSK, CSMD2, CSRP1, CSRP2, CSRP3, CSTL1, CTSV, CXADR, CXCL10, CYB5R2, CYRIB, DAPK1, DAPK2, DBI, DBNL, DCLK1, DDX19A, DDX19B, DDX39B, DDX6, DEF6, DIABLO, DIMT1, DKK1, DKK2, DKK4, DLG2, DLX4, DNAJB4, DNAJB9, DNASE1L2, DOC2B, DPYSL2, DPYSL3, DRG1, DSTN, DTD2, DUSP3, DUT, DYNLL2, DYNLRB1, EDN1, EEF1D, EGF, EGFR, EGLN1, EIF1AD, EIF1AY, EIF1B, EIF2B1, EIF3G, EIF4A1, EIF4A2, EIF4B, EIF4E, EIF4G2, EIF4H, EIF5, EIF5A, EIF5A2, ENDOU, ENO1, EPB41, EPB41L1, ERH, ERLEC1, ETS2, EZR, FAAH2, FABP3, FABP4, FAF2, FEV, FGF1, FGF2, FGF20, FGF7, FGF9, FGFBP1, FGFBP3, FHIT, FKBP3, FKBP4, FLNA, FLT1, FOXM1, FOXO3, FRZB, FURIN, G3BP1, G6PD, GAA, GABARAP, GABARAPL1, GAGE2D, GAS1, GBP1, GH2, GLO1, GMPR2, GNAI1, GPC3, GPI, GPN1, GREM1, GREM2, GRK2, GSTA3, GSTM3, GSTM4, GSTP1, GUK1, GZMB, H1-10, H1-2, H2AZ1, H2BC26, HAMP, HARS1, HDGF, HDGFL3, HDHD2, HDLBP, HGF, HINT1, HK2, HMGB1, HMGB2, HMGB3, HNRNPA1, HNRNPA2B1, HNRNPAB, HNRNPD, HNRNPDL, HNRNPF, HNRNPK, HNRNPM, HOPX, HS3ST4, HSF1, HSP90AB1, HSPA1A, HSPA1B, HSPA8, HSPB1, HSPB6, HTRA1, IDH1, IDI1, IFI16, IFIT2, IFIT3, IGFBP2, IGFBP7, IL16, IL18, IL6, IMPDH1, INHBA, INSL4, IRAG1, IRF2, IRF3, ISG15, ITIH5, ITPRIPL1, JUND, KARS1, KAZALD1, KERA, KIAA0040, KIFBP, KISS1, KLC1, KPNA6, KPNB1, KRT1, KRT7, KYAT3, LANCL1, LANCL2, LDLRAD4, LEMD1, LGMN, LIN7B, LMOD1, LRP1B, LRP2, LY6G6C, LYZL2, MAFG, MAP1LC3A, MAP2K1, MAP3K3, MAPK1, MAPK10, MAPK13, MAPK3, MAPK8, MAPK9, MAPKAPK3, MAX, MDH1, MDK, MFAP2, MGP, MLEC, MMP12, MOB1B, MORF4L1, MPG, MRAP2, MRPL21, MTHFS, MX1, MYG1, MYL12B, NAB2, NAGK, NANS, NAPA, NAPG, NAXE, NCF1, NEK7, NLGN4X, NME2, NMI, NMRAL1, NMT1, NMT2, NNMT, NOG, NPDC1, NPL, NQO1, NT5C2, NT5C3B, NTMT1, NTN1, NUCLEOLIN, NUDC, NUDT2, NUDT5, NUDT9, NXT1, OGN, OVCA2, PABPN1, PACSIN3, PAFAH1B2, PAFAH2, PAK4, PARK7, PARP1, PARVA, PAWR, PCBP1, PCDH8, PCDHGA10, PCDHGA12, PCNA, PCNP, PCSK2, PCYOX1L, PDCD5, PDCD6IP, PDGFRL, PDLIM4, PDPK1, PDRG1, PDXK, PDXP, PEA15, PEBP1, PGD, PGF, PGLS, PGR, PHF3, PHPT1, PIN1, PIN4, PKLR, PKM, PLAU, PLCB1, PLCG2, PLOD3, PMM2, PMVK, PNKP, POGLUT3, POSTN, PPA1, PPIA, PPID, PPIH, PPIL1, PPP1R14A, PPP2R1A, PPP2R5A, PPP4R3A, PPT1, PRDX6, PRKCI, PROC, PRSS22, PRSS57, PSIP1, PSTPIP1, PTEN, PTGS2, PTN, PURB, RAB21, RAB5A, RAC1, RALA, RASA1, RBBP4, RBM17, RBM23, RBM3, RBP1, RBP5, RBP7, RDX, REXO2, RFK, RHOA, RHOB, RHOC, RNASE1, ROR2, RPL12, RPL30, RPS19, RPS3, RPS3A, RPS4X, RPS5, RPS6KA3, RPS7, RRM2B, RSPO1, RSPO3, RUVBL1, S100A10, S100A11, S100A12, S100A16, S100A6, SAXO6, SBDS, SCUBE1, SCUBE3, SDCBP, SDCBP2, SELENOM, SELENOW, SEMA3E, SEPHS1, SERPINB8, SERPINE1, SERPINE2, SFRP1, SH2D1A, SH3BGRL, SH3BGRL3, SH3BP2, SH3GL2, SH3GL3, SH3GLB2, SHANK3, SHC1, SIRPB2, SLC30A5, SLIT2, SMAD3, SMAD4, SMC3, SMOC2, SNRPA, SNRPB2, SNRPG, SNU13, SNUPN, SNX8, SOST, SPART, SPG21, SPINT2, SRA1, SRP14, SRP19, SRSF7, SSMEM1, SSU72, ST3GAL2, STARD5, STAT1, STAT3, STAT6, STATH, STAU1, STMN4, STX2, STX8, SUGT1, SUMF2, SUMO2, SUMO3, SWAP70, TAFA3, TAGLN, TAX1BP3, TBCB, TBCE, TBPL1, TCEA1, TCEAL3, TEAD3, TEAD4, TES, TFPI, TFPI2, TGM2, TIGAR, TIMP1, TIMP2, TIMP3, TINAGL1, TIRAP, TKT, TLE5, TMEM106A, TMOD3, TMPO, TNFAIP8, TOP1, TP53I3, TPI1, TPP1, TPPP2, TPT1, TRA2B, TRIP10, TSG101, TSN, TSSC4, TST, TSTD1, TTC1, TTL, TWF1, TXNL4B, TXNRD1, TYK2, UBC, UBE2D4, UBE2E1, UBE2G1, UBE2I, UBE2K, UBE2V1, UBE2V2, UBLCP1, UBXN2B, UFC1, UFM1, UGDH, UNC45A, UPP1, USP14, USP8, VAPA, VAV1, VPS26A, VPS4A, VSIG2, VSIR, WDR5, WFDC11, WFDC8, WWP1, XRCC4, XRCC6, YBX1, YWHAB, YWHAZ, ZFAND1, ZNF526, ZNRF3

Column: hyp-82-2125-s002.xlsx-Table_S8_STORK_visit_3-EntrezGeneSymbol
Genes (17): COL28A1, COL6A3, CRABP2, CRH, FAAH2, FLT1, GREM2, HSPA1A, HSPB6, HTRA1, INHBA, INSL4, MFAP2, POGLUT3, PRSS22, ROR2, SRP19

Column: hyp-82-2125-s002.xlsx-Table_S9_AUC_95_CI-Protein_in_model_2
Genes (19): CBX1, COL28A1, COL6A3, CRABP2, CRH, FAAH2, FLT1, GREM2, HSPA1A, HSPB6, HTRA1, INHBA, INSL4, MFAP2, PGF, POGLUT3, PRSS22, ROR2, SRP19

Column: hyp-82-2125-s002.xlsx-Table_S10_Accuracy_v1_univar-protein; hyp-82-2125-s002.xlsx-Table_S11_Accuracy_v1_multivar-protein; hyp-82-2125-s002.xlsx-Table_S12_Accuracy_v3_univar-protein; hyp-82-2125-s002.xlsx-Table_S13_Accuracy_v3_multivar-protein
Genes (17): CBX1, COL28A1, COL6A3, CRABP2, CRH, FAAH2, GREM2, HSPA1A, HSPB6, HTRA1, INSL4, MFAP2, PGF, POGLUT3, PRSS22, ROR2, SRP19
